Paper: PMC3845587
Gene lists read by software from the paper's tables and supplementary files (Rummagene). Names were converted to human gene symbols, whatever the organism studied; row order is not kept.

Column: cjc-32-01-021.nxml--Gene
Caption: detection markers[32]–[36]. DNA methylation may serve as diagnostic, therapeutic, or prognostic markers for CRC (**Table 1**)  Clinical value of methylated genes in colorectal cancerCDH13/FLBN3p16INK4aPPARGEphA1DKK1SFRP1GALR2ALX4ERCHFROSMRSFRP2DAPKTFPI2GATA4GATA5NGX6CDH4Sox17p15INK4b
Genes (15): GALR2 SFRP2 GATA5 CDKN2B OSMR DAPK1 TMEM8B SFRP1 TFPI2 PPARG CDH4 CHFR GATA4 ALX4 DKK1
